Paper: PMC8055297
Gene lists read by software from the paper's tables and supplementary files (Rummagene). Names were converted to human gene symbols, whatever the organism studied; row order is not kept.

Column: dddt-15-1577.nxml--Gene
Caption: value larger than the average value. Among the top 20 core targets listed in **Table 3**  The Top 20 Core Targets in PPI Network of ZSW in Treating DNIL6MAPK1JUNAPPTP53EGFMAPK8VEGFATNFMAPK3EGFRPTGS2IL1BESR1SAA1F2ARMAPK14CCL2NOS3
Genes (20): JUN, TNF, PTGS2, TP53, IL1B, MAPK14, MAPK1, MAPK3, NOS3, SAA1, CCL2, APP, EGFR, MAPK8, ESR1, F2, IL6, EGF, AR, VEGFA
